Paper: PMC2664846
Source: Rummagene, which extracts columns of genes from supplementary tables. Genes are given as human symbols even where the study used another organism, and not in the table's order.

Column: mv-v15-609.nxml--Risk_factor
Genes (10): CCL5, CCL2, IL4, IL10, TNF, IL6, IL1B, CXCL8, IL1RN, IL18
